Paper: PMC3819993
Gene lists read by software from the paper's tables and supplementary files (Rummagene). Names were converted to human gene symbols, whatever the organism studied; row order is not kept.

Column: main.nxml--Gene
Caption: associated with both MPOD and L response after supplementation and with MPOD at baseline (**Table 2**)  Association results for lutein and MPOD at baselineBetaRPE65ABCG5ELOVL2ABCA1FADS1SCARB1BCMO1BCMO1*ALDH3A2
Genes (8): SCARB1 ABCG5 BCO1 ELOVL2 RPE65 ALDH3A2 ABCA1 FADS1
